Paper: PMC3638713 (part 29 of 31)
Gene lists read by software from the paper's tables and supplementary files (Rummagene). Names were converted to human gene symbols, whatever the organism studied; row order is not kept.

Column: OTT-6-447-S4.xml.xls-t-test_p-value_threshold_0_05-Unnamed_128
Caption: Health. The fold changes of genes that were upregulated in cancer are also reported (**Supplementary Table 4**)  The fold change of genes that were upregulated in cancer
Genes (1831): RRM1, DAP3, SRSF2, DDX39A, SIGMAR1, TRAF2, PDCD10, DGCR8, EPHB3, GYG1, GPC1, ASB6, CAPN15, PEA15, FCGR3A, ATP1B3, CDC25B, ATP6V0A1, CALML3, MLF2, ZNF322, DBI, DNAJC19, SRSF3, RBCK1, POU2F1, TSEN15, DCUN1D5, SKA2, CHTOP, RAB24, ALOX12, RDH11, CALU, ARMC6, PLSCR3, SRSF1, DPH3, RGMA, POLM, BOD1, OBI1, PSMD2, NELFCD, AGPS, PRR5, SHMT2, COA4, FANCL, RCC2, H2AZ1, NDUFS1, EIF5, EIF5A, TMEM106C, UGT1A6, THY1, ARMC10, ACKR3, DDX21, CRYBG2, ADCY3, STX6, CHCHD2, ACTR2, PRKCI, TUBA1B, TUBA1C, GGCT, COPS2, THOC3, PSMG1, STRN4, NOP10, EIF4G1, LSM4, CLDND1, QDPR, KPNA4, LCE3D, LZIC, TMSB10, LRRC14, AHCTF1, CAMKK2, CORO6, LSM14A, OXSR1, CIZ1, ZNF710, NDUFS5, MAGED4, CRNN, S100A10, EXOSC7, XG, AFG2B, HSPD1, ZNF598, IMPDH1, ZNF706, PRPF4, ANP32E, PGK1, AEBP2, LTV1, ATRN, NARF, PDS5A, RRP36, MRPS9, H1-0, BCKDK, PAXX, THBD, RPS10, TMEM43, LAD1, BLMH, KRT10, PARP10, PPIAL4A, DDX54, GRK6, NXT1, SARS2, TM4SF1, UBE2N, ENO3, EIF5B, TSPAN5, TRMT10C, BARD1, FADD, FAM117B, KLF13, TATDN2, ZNF589, FNTA, HS2ST1, MAML1, IMP4, ASCL2, NAE1, SOCS1, CRHR1, SLC38A2, ZNF746, UBA5, CNP, HGH1, DCXR, HSPA4, ENTR1, SREBF2, FADS2, TRAIP, GLA, CHI3L1, COL1A1, CLMB, TMEM79, TMEM97, MCM2, PTDSS1, PHLDA3, RPS19BP1, RPS2, AMMECR1, SURF4, NUCKS1, TRMU, ZP3, DKK3, IFI16, SLC39A6, MRPS14, MRPL12, DHX9, UBE2R2, PKMYT1, RMND5B, CHTF18, U2AF1, FAM174C, EIF3J, RPS19, DGAT1, PDCL3, IFNGR2, PFKL, YKT6, ADRA2C, NENF, PLAAT1, SCHIP1, LYPLAL1, TUBB, GLRX3, TARS1, SIAH2, MTERF3, AP2M1, CDV3, GATAD2A, PSME3, SZRD1, RHOQ, MBD4, DDT, PAXIP1, SLC7A8, MEST, PTPN11, DEDD, KRT33A, TMEM18, PREP, DHFR, RAB10, NONO, COL18A1, TMEM132A, GYS1, METAP2, LMNB1, RAB21, GPR161, SOD2, BRMS1, RFC3, ARL8B, RRAGC, NSD3, LYPD3, UNC119, NFKBIA, EIF2B5, RP9, ACTR3, PUS1, CBX1, BOLA3, UGGT1, EIF3H, ATG4B, SPDL1, CCZ1B, ZNF133, RPL30, BAP1, PCK2, ENY2, REEP4, MRPS11, H2AX, THEM6, FBXO46, SCNM1, RBBP8, BAZ1A, PAK2, SMIM29, KRT31, SCYL2, ZNF219, MUS81, SINHCAF, ZNF384, HSD17B10, EIF3D, ST3GAL1, GPSM1, SAC3D1, GSTM4, ARPP19, PKP3, PDZD11, RPLP0, CSE1L, ODC1, PLCD1, SEPTIN11, STRN3, UBAP2, HOXD10, RAB32, NSFL1C, LMTK1, RPL23A, TIMM10, CCDC117, DRAP1, KRT16, MPST, RIOK1, BEX2, RPL17, TOR3A, CTSC, TPRKB, COMTD1, TMEM39B, CDKN2A, MTCH2, SRSF7, MRPS25, DEK, IARS1, KLHL25, SMG1, WDR53, TCEAL9, BEST4, CDC42SE1, DST, TM7SF3, XXYLT1, PURB, PPARD, AGO2, RTL8C, ILF2, TIMP2, ACSL1, NDUFB11, MAP2K2, HUWE1, GTPBP6, MYO9B, ZNF512B, NDUFB4, SLC9A6, RBBP7, PPP2R5B, TMEM160, HMGCS1, PAFAH1B1, DDX27, CEP20, BGLAP, SNRPC, COL4A2, LRATD1, PIDD1, KIF4A, CCT7, EEF1G, CBL, SLC9A9, VEGFB, SLC16A1, RAB40B, PTPN2, RAB3D, SYK, DDX10, NUP43, MRPL24, LGALS1, CLN6, NPM1, MCM3, ACAD9, HDAC4, RPL14, GNL3, GTF3C2, MRPS12, DSG2, ACO1, SLBP, COMMD9, LZTS2, MRPL30, AP3D1, CTSK, RBM8A, BLOC1S2, PIEZO1, RPA1, IRAK1, UCK2, SMG7, PIGC, NSUN2, TMCC3, PSMA7, CALR, TOMM20, PTMA, RECQL5, ABHD17A, RPL24, EML4, SMNDC1, PELI3, CBS, HTRA3, NSMF, UBE2W, NKIRAS2, MRPS24, BBS5, BOLA2B, UBR7, OR2H1, POLQ, BTBD2, NPLOC4, NAPRT, PUS7, ABCB6, POLR2H, DHCR7, TSHB, DCTN2, IMMT, PPP2R5E, SUPT16H, FAM89B, IDH1, IPO9, GAA, MRPL14, ACAT2, NAA50, PLEKHG3, FOXF2, FZD7, EIF4EBP1, SLC35F2, ILF3, SCRIB, AURKB, RPLP1, KIAA0930, SYNGR2, COPS5, SLC25A1, H1-10, RPL37, TIMM9, SNAP47, NOL11, ZNF503, SLC33A2, TBX2, APOL2, B3GALNT2, USP33, HNRNPU, ADAT2, EBP, EZH2, EMG1, CHD8, UBQLN1, SPCS3, CHST14, ATG4D, RELB, CYC1, MRPL51, FBXO9, RPS26, EIF4A1, CNBP, RHBDF2, NSD1, NRSN2, B4GALT3, FAM110A, APEX2, VASP, RPL19, LSG1, AVEN, SPRR1A, TMEM259, ERH, TPD52L1, NLE1, RPS29, ECT2, RHOG, AKR1B1, SLC25A6, EGFR, H2BC3, SHTN1, H4C13, SAP130, SLC4A3, CD44, EXOSC5, DENND5A, CUX1, C1orf35, MFF, HMGB1, TRMT112, TSPAN14, C1orf122, FBLIM1, IGLL1, PSAT1, DVL3, PHF13, SSC4D, YY1, PPP1CC, TPI1, BNIP3, MCCC1, HLTF, ADRM1, COL10A1, DSG3, NABP2, TMPRSS11D, C14orf119, PAG1, SF3A3, MYH9, MYO10, PRRC2A, CDCP1, UBP1, TP63, VPS29, PRKRA, MSH6, FARSB, LOXL1, IGF2, CACUL1, JAG1, MMD, HSPBAP1, GRB14, KIFC2, MTHFD2, SLC25A3, YIF1B, NOL8, AHCY, AKAP8, PLEKHA1, FAM199X, PSMB3, BCL2A1, CNPY2, CLDN11, EFS, SLC19A1, ARHGEF15, KCTD3, LIMK1, PPP1R14B, S100A7, RECQL4, ETFA, SHC1, ENO2, LOXL2, NAGPA, ALG8, NUP107, GOLGA7, CST1, CRLF3, RASGEF1A, EFTUD2, CDH16, LEMD2, SUPV3L1, MTA1, ATP6V1C1, TMEM14A, INTS6, USB1, ESRP2, HSPB1, GTPBP4, CXCL9, PAQR3, MMP9, PERP, CPT1C, PI4KA, GON4L, KLHL24, MRPL4, PFDN6, CELSR2, CCDC88A, HNRNPA3, DNAJC9, CSNK2A1, ARID3B, PDLIM5, ZDHHC5, PYGO2, GPATCH4, AKAP1, MARK1, SOHLH1, H4C4, UNC45A, POLD1, PAPOLG, MBNL1, GLS, RPL37A, MORC4, PABPC3, SAMD1, PPFIA4, SLC25A36, SULF1, DYNLL2, EIF4A2, CAMSAP3, CNTNAP2, DPM2, APH1A, VPS72, CAVIN1, WIPI2, SC5D, ADAMTS7, POM121, MRPL32, INTS13, BICRA, ATF7IP, ASH2L, ALG3, INHBA, CNFN, IMP3, ACTL6A, DTNB, TMEM39A, NOP16, HDDC2, HOMER3, PLAAT5, NCBP2, CD109, TCF15, WNT3, IL18BP, NEO1, MAFG, NUP54, EDARADD, MMP17, MIS18A, SEL1L, IVNS1ABP, HEBP1, PRSS21, MRPL10, SDAD1, MEX3D, MTPN, UTP11, APPL1, RPUSD1, SF3B6, IKBKG, HMGXB4, BACH1, MARK2, PYM1, FUT1, CMC2, WNT7B, PMM2, KPNB1, MTHFD1, SLC25A39, DDX18, PYGL, POLR2G, WDR43, SSR2, GTPBP2, REPS1, OPLAH, ZNF318, CFL1, PCGF1, FAM32A, MRPL17, EXOC3L2, MED22, PFN1, AKR1B10, SMARCD1, XRCC6, CPSF6, CMTM3, PABPC1, RPL36A, RNASEH2A, TLN1, IL32, SPAG5, GSTM3, DYNC1I1, TXNDC17, GAMT, FSCN1, SEMA6C, KLK3, MARCKSL1, CCNB1IP1, SPRR3, CCDC77, SUCLG1, ADISSP, KIF22, MCM6, E2F4, TCOF1, UQCRH, MRPL28, RALY, TNK2, PRPF40A, BCL11A, JUP, SPAG9, OCRL, RNF149, GPNMB, VRK2, DERL1, RPP25, KRR1, PPP1R18, CCDC167, CDC42EP1, MRPL52, NMT1, NPEPPS, PHF19, WASF1, COX6C, ATP6V1F, TTC14, PROCR, HMOX2, EIF3I, IFI30, GMNN, SND1, CCDC91, DCAF13, GEMIN4, ARTN, UHRF2, ELAVL1, WNK1, TFG, SNX5, H4C3, RAN, UFD1, PDRG1, PCDH17, GUCD1, SSRP1, NFS1, VMA22, NAMPT, TLCD3A, AP2S1, SNU13, THOC2, PRSS2, COL17A1, BRAT1, LAMA3, EIF3M, BRIX1, NOLC1, RPL18A, ATP2C1, EXO1, SLC25A32, ZNF644, ARHGAP8, TPM4, SNRPB, STX17, KRAS, CBX3, HP, ITGA6, FASTKD4, NDUFAF4, BYSL, SRC, FXR1, RBM28, MRPL9, ALDOA, MISO1, ARL2, HTRA1, UMPS, POLDIP2, TTLL12, H4C2, TICAM1, AUP1, LRFN4, BFAR, GPI, TIMMDC1, RSRC1, CNOT6L, SREBF1, EIF1, MAPKAPK2, RNPS1, ATF6, CHRM3, FERMT1, EEF1D, UBA52, MANEAL, TIMM17A, GPSM2, POMGNT1, IGFLR1, F8A1, GMFB, RPL6, MSH2, RALA, CKS2, VASH1, SLC39A4, RPIA, PEPD, ABRACL, VCL, PPIL2, SMC6, WIZ, PRNP, MAD2L1, EIF4E2, SPRR1B, BOP1, HACD2, CCL26, VAT1, SRRT, CREBBP, PPM1G, SLIRP, NIFK, TRIM11, ZBTB35, MFN2, SLC38A1, HIKESHI, CTRB2, AP1S1, EIF3K, ELOC, KRT13, CASP2, MOGS, PTPN12, TROAP, TONSL, LTBR, METTL5, APOC1, CAMK2G, CAND1, CLIC4, ZNF12, BAX, TBCD, OAS3, HSD11B2, TGFBI, P4HB, TESK1, KDELR2, CCNB1, VCX, MRPS15, EIF3B, EXOSC4, SEH1L, VEGFA, TNFRSF25, GEMIN7, MPV17L2, APMAP, MTMR4, CCNQ, ENO1, HK2, TFRC, HILPDA, FAH, CDK6, FLNA, NDST2, TACC1, RESF1, FASTK, NOC3L, AKT1S1, MMP11, GINS2, VCX2, PTTG1, SAE1, CYP51A1, PSMD12, STARD7, PHF6, NMB, CDS2, DESI2, CYP3A5, UQCC2, B4GALT2, CCDC90B, SRXN1, RCN2, AMD1, HACD3, VKORC1, DNM1L, ANKRD2, CNKSR3, COL4A1, FEN1, SEC11A, SH3GL1, FYTTD1, SCARB1, DNM1, UBE2T, SNAPC2, GCN1, TNNT1, GPN2, AATF, PRSS3, E2F6, MRPS26, CPNE7, HMBS, GTPBP8, DDX47, AARS2, FKBP1A, ITCH, PSMD14, S100A16, LCE1D, SNRPB2, ZBTB5, TARDBP, CCT6A, ATP11C, NKRF, HARS2, LCE1A, POGLUT1, SFN, LTA4H, CEBPG, STIP1, DUSP15, ELF4, ATP5PD, RBP1, GPX2, CPSF3, PGD, UBE2F, DESI1, SOX3, NDUFAF5, MRPS2, NCLN, YES1, PLEKHG2, HECA, UXS1, CALCOCO2, C1R, RAPGEFL1, FDPS, CYCS, PSMA4, MIEF1, PNN, TMEM106B, HDAC1, POLRMT, TMEM147, EHBP1, CSRP2, CIAO3, KIF11, DMWD, UBE2D2, BZW2, INSIG1, UBE2L3, RFC4, ZCCHC3, GSTO1, PARP2, LAMB1, TMEM117, TUBB2A, KRTAP2-4, SLC5A6, SLC2A1, RPL12, RNF7, NHP2, NMU, EHMT2, KRTAP1-3, NACA, IMPA2, NMD3, LDHA, RPL7, PTMS, CHRD, S100A8, KAT2A, PRKAB2, ABCC1, PPFIBP1, SEC61G, CCT3, BID, COX7A2L, GNL3L, RPS15A, PSMD3, TMEM161A, NUS1, FNDC3B, TMUB1, TUFT1, FRAS1, LRPPRC, YWHAB, LSM5, MCM5, ITPRIP, PYCR3, PLA2G4B, SUMO2, POGK, GCLC, NUP88, SLC6A8, PLPBP, PMPCA, PSMF1, FRAT2, ULK1, LGI3, BNIP3L, UBE2I, FBLN1, HNRNPCL1, RRP15, P3H2, EIF2S2, POLR1G, HIF1A, ATN1, SMPD4, PDHA1, HAS3, ARF6, NUP133, SERPINB5, C19orf12, ZNF7, LDAF1, ABHD4, TPD52, POMC, CDK4, PITPNB, VPS16, FCER1G, SPTSSA, MALSU1, RANBP3, DPYSL2, LAMA4, WSB2, SARNP, CENPW, TOMM22, ABCF3, YTHDF1, EMILIN2, NACC1, ACTG2, CKAP5, GLTP, ALKBH2, FBXO21, DKC1, UBE2S, STK11, SCAMP3, MRPS35, MXD1, MTA2, NDUFS8, CRIPT, LARS1, PRXL2A, TXNL1, DGKH, SPRR2B, GAGE7, RGS16, EIF2AK2, PSMD1, FASTKD2, TSR1, CIAO1, MMS22L, MRPS22, TIMELESS, ASF1B, MKKS, HSP90B1, COX7B, TRIM25, NDUFS6, NRN1, PPP2R3A, LBR, SLC2A4RG, KLK8, RAB22A, ATP5MC1, FAM20C, TCEA1, ITPKB, GRIN1, AIP, STRAP, IER5L, MAF, SNTA1, ASTN2, LAMTOR1, RELL2, CCT5, UBE2O, PREB, COL27A1, ARMCX6, KCNQ3, AKR1C1, SP100, PLD3, PAICS, SDC1, STAMBP, NCAPH, PLEKHJ1, DARS1, PARP1, MBD3, CEBPZ, SERF1B, FEZ2, NABP1, PHLDB2, TOMM40L, KLF11, CHAF1A, LSM1, TEPSIN, TIGAR, CCDC51, GAPDH, CAV1, ADAM17, UBAP2L, SH3BGRL3, PIR, ADIPOR2, ARHGEF5, PRRC2C, NACA2, RRP1, BABAM1, TSN, ALYREF, KRT1, CORO1C, ITGA5, NKD2, TRAF7, NDUFB5, BRI3BP, MDH1, APOBEC3C, DTYMK, SIVA1, SLC25A5, TKT, ACSS2, NUP35, SUMO3, VRK1, DICER1, NRBP1, HSPE1, DBP, NAT10, KRT6C, NOP58, LYRM4, METTL13, FGD1, KRT17, CLEC11A, ZDHHC9, RHOT2, EDEM2, ADM, MEF2D, PSMA6, TNFAIP1, TK1, MRPL3, CPNE1, ASNS, G6PD, OSTF1, TMEM33, SRP72, MRPL36, PITX1, TMX1, MACROH2A2, EVPL, ERGIC2, CHST2, BCAP31, TOMM40, MRPL58, KRT5, ZNF593, SNF8, TBL1XR1, DLG1, COTL1, GCFC2, SOX2, ATXN2L, MRPL2, MRPL13, PSMC2, VDAC2, GABARAPL1, ME1, MSN, PPIF, TBCE, FKBP9, ZNF587, GMCL1, MAP3K20, FGD6, VIPAS39, RRP1B, MXRA8, MEX3C, C11orf24, EIF3E, CHAC1, TTC7B, WDFY2, RAB11FIP5, CYBC1, LCE1C, CLNS1A, ZNF195, TSLIG3A, INF2, PYCR1, MFN1, DNAJC11, WASF2, SLC10A3, TTYH3, GNG4, UTP4, NDRG1, DERA, DGCR2, RPS16, NTS, ZC3H15, XPOT, FOXK2, TMEM54, HMGN4, SNRPD3, H2AC20, NRXN2, TPM3, BUB3, DSP, TDP1, SH2D2A, NCKAP1, PRCP, NUDT8, YEATS2, SLC22A23, TYW3, TAF15, ATF4, HMGB2, MPZL1, HEXIM1, DPH2, EIF1AX, PGAM1, CDC45, CYRIB, UBALD2, FN3KRP, GLRX5, RINT1, PDGFB, GET4, SLC29A1, FRS3, RARG, PTHLH, MPLKIP, PGM2, MCM7, HSF1, PRMT1, PDE4DIP, FOSL2, TNFRSF1A, DNAJA3, FOXD1, RBM34, KHSRP, NDUFA9, STK38L, RASL11B, NOC2L, HOMER1, RBMX, TIMM8B, COL6A1, STMN1, NFE2L3, MRPL37, KLHDC3, DDX28, CELSR3, SOX4, DUT, DBN1, LSM2, C1S, AP3S1, YWHAG, CMIP, INKA1, OLA1, SUPT6H, PARL, DLGAP5, RPN1, MAN2A2, HSP90AB1, CCDC14, FADS1, M6PR, CTSV, MYCBP2, GRN, RNF187, SMARCC2, KCTD5, GFOD1, POMZP3, PDIA6, MITD1, FANCG, CPSF4, GCSH, RTRAF, SET, KRT14, CLEC2D, SRPK1, WDR12, NEUROG3, GABRE, ARL6IP1, CA9, THAP8, MALL, COMMD5, PSMD4, CRYAB, PM20D2, MAPK13, SNRNP27, TRA2B, FRMD8, FYN, CCNE1, GABBR1, PPRC1, RPL4, TUBB6, ATXN7L3, DOT1L, CEACAM20, POLR2K, PWP1, BEX3, ZNF317, AJUBA, NIT2, PPT1, BICD2, YBX3, KHDRBS1, MCMBP, E2F1, TANC1, CDCA3, ANP32B, CYP2S1, ELAC2, PLP2, PSMB4, SFRP2, EMP1, MFSD12, PSMA1, SGK1, SMOX, MNT, S100A9, GTF2F2, PRC1, PCGF5, SOCS2, RNF26, NAT9, PLOD1, SUB1, EPHA4, DDX11, SF3B3, LSM8, LIMD2, HOXC10, KPNA2, DNMT3A, C5orf24, DNAJB6, ZNF148, ABHD12, KCNS3, RRH, FAM162A, SLC3A2, SLC39A14, MAPRE1, NUP62, MFAP2, CIAPIN1, EIF2A, AK2, MXI1, MARCHF5, HNRNPL, WDR74, GAST, ACBD3, ARPC5, SPARC, HROB, C1QBP, KMT5A, SPP1, PSMC4, TAP1, C17orf75, ITGB1, RO60, SNRPD1, TSFM, DROSHA, DUS3L, EMC8, ANTKMT, ZNF410, MRPS18A, ANKRD27, YBX2, HNRNPC, NUF2, DAZAP1, ZNF692, HNRNPD, ACTB, SLC25A17, NDC1, MAPKBP1, ARPC2, SPC24, E2F3, CLPB, ZNF607, DNAJC13, GNPTAB, SLAMF8, LRP3, RGPD5, POLE3, CCL18, LY6K, RPL22L1, GTF3C5, CCDC3, RPS7, MRPL19, CIAO2A, PLXNA1, MRGBP, PHB1, RFFL, BMP7, EFNB1, COMMD4, PA2G4, FXN, PLAU, COL7A1, CXCL10, CTAG1A, KCNMB1, NME1, CARD10, MRPS34, STC2, EIF6, SUZ12, RSL1D1, LRFN3, RIDA, NNMT, RAB15, PXDN, TGFB1, AMOTL1, TUBA4A, TERF1, DIAPH1, CCT4, MAFB, RANBP1, NAB2, SERBP1, HMGA1, UBE2C, EPHB6, RHCG, LAGE3, TGOLN2, PARD6G, SPG21, POLG, UCHL1, NAV1, LSS, RPL35, ABCB7, HMGB3, KHK, COL6A3, POLE4, LSM7, STAT1, MYBPC2, SEC61A1, PABPN1, TMEM69, GRB2, PFKFB2, DNAJC8, PI3, IL1RN, CXCL14, RCOR1, LAMC1, PPP1CA, DNPEP, JPT1, BRCA1, ZWINT, ZC3HAV1L, GJB2, LCLAT1, METRNL, PDCD7, PFDN4, STX4, PCDHB11, COL12A1, EGLN3, NECTIN1, TIMM13, H2AZ2, PSMC6, SNRPA, CSNK1G2, LRRC1, CIC, PSMD11, RAB5IF, WNT5A, GALNT14, NUDT21, TBL1X, BCL7C, CHCHD10, MGME1, OTOF, EMILIN1, SNRNP48, GRWD1, TCF3, WDR18, RPS5, TRIM28, NDUFA6, RAD51C, COP1, COPS3, UBE2Z, ZNHIT3, CSTA, CEBPA, RNF213, DHX36, MPI, DCAF7, PSMC1, CACYBP, LAPTM4B, CTPS1, POLR3D, TBC1D9B, KRT85, BOLA2, MBD2, LARGE2, LRRN2, SYNCRIP, PSMD7, RAD21, COPZ1, AKIRIN2, TUG1, ATAD2, ENTREP3, ORC5, AIMP2, PLAT, MIF, RNF44, XPO1, HK1, RPP40, PLS3, CDC20, RAB35, DCUN1D1, ISG15, PRPF19, TACC3, HNRNPUL1, ATP5MF, HS6ST1, NT5DC2, CDC42, ATP5F1D, ZNF830, NOP56, FBXO28, ARL6IP6, SMC1A, MAGEA6, POP7, HMOX1, YWHAZ, NADSYN1, COA6, CBR3, RPL22, RPS3, FKBP4, NCOA3, ISG20L2, TMTC1, MAPK6, RPS18, SFXN4, YWHAQ, RPL31, YBX1, EIF4A3, S100PBP, MRPL16, SLC2A8, HS6ST2, SLC44A1, TFE3, SPHK1, KDM5C, PUF60, PPP1R9B, GOT2, LLPH, LSR, PSMB1, DIPK2A, RPS6KA4, NEDD8, GSTA4, NME2, ABCC5, AIFM1, ZBTB11, LSM12, PML, NUTF2, CDCA7, EIF4B, MYOD1, GSK3A, PSMB2, JOSD1, LOXL3, ABCF1, SNRPE, ELP2, APEX1, ITFG2, RPAP1, SNRPG, CRTC1, MED9, ATP5MC3, KRT6B, NRM, PKM, ARID3A, PPFIA1, CCDC59, UQCRB, TENT4A, PAK1IP1, TDG, FABP5, ARL5A, CLIP4, MRPS17, PUM2, KEAP1, NXPH4, CREG1, PSMA3, APRT, KCMF1, FAM120C, OSBPL11, MOB3A, B3GALT6, PRDX2, LONP1, PLEKHO1, MTX2, RELT, POLR1F, MRPL47, COX5A, MYC, PTTG2, TMEM109, SNTB2, NIPSNAP1, CISD2

Column: OTT-6-447-S4.xml.xls-t-test_p-value_threshold_0_05-Unnamed_130
Caption: Health. The fold changes of genes that were upregulated in cancer are also reported (**Supplementary Table 4**)  The fold change of genes that were upregulated in cancer
Genes (1592): TBC1D3H, ZKSCAN5, FAF2, VPS35, MBOAT2, PRR11, MTCL1, CUL7, USP1, HMGB3, ZMAT3, ARFGEF1, CDK17, MOGS, RFC4, SLFN13, CHKA, ZNF439, ZC3H3, CKS1B, GBA2, SSB, WASL, STS, PRDM16, SSBP1, H2AX, PPP1R35, PTBP3, BCCIP, CENPL, TBL1XR1, EML2, PMS1, TFDP1, CDH4, NETO2, ZMYND19, FZD2, GTF2F1, COL8A1, CLPTM1L, PLEKHG4B, MIER2, CCNB2, CEP170, ATAT1, CENPO, BCLAF1, SUMO3, CLPTM1, METTL16, PRELID3B, YEATS2, FMNL3, POP5, PDZD8, ARHGAP35, CSPP1, RTL8A, CDC42BPA, SLC39A4, NAGS, CCDC112, CAMTA1, SKIL, RCC1, MKI67, TRIM36, BDNF, LAMA5, CDK5R1, TMEM106B, ATAD2B, PYCR1, PACS1, EVC, PAIP1, TMT1B, PLD6, SCRIB, EEF2, CNIH3, PPP4R3B, QSOX2, CCDC47, PRR4, LIMK1, VARS2, SERINC2, TMEM250, BARD1, MTDH, NICOL1, ARFRP1, CDT1, NCAPD2, GFPT1, GALE, LYPLA2, EXOC7, MTFP1, ICMT, DBF4, GART, POLQ, NRP2, ERGIC1, MICAL3, TRNT1, PEX26, EI24, GMPS, WDR91, INAVA, ANP32E, RGP1, RALBP1, CKAP2, IRX2, MIDN, MAU2, PIAS4, RAD18, TEAD1, RAB11FIP4, ADGRB2, SRCAP, TAF2, HECTD1, ESF1, THUMPD3, TOP2B, ARHGEF12, INTS4, MAN1A2, AMIGO2, ZNF644, ORMDL1, DNAJC7, HMGCS1, NDC1, HACD2, ANKRD36B, DAPK3, KRI1, RBM26, SLFN5, CDC7, EIPR1, STK16, YME1L1, CTDSPL2, HMGA2, LMO7, MUS81, PMS2, DNAJC2, KATNIP, VAMP1, RACGAP1, YLPM1, SCAF11, PTPDC1, ITGA3, ANLN, BRD4, NUMA1, NRBP2, SNX5, GOLGA8B, DDX27, IDS, CDRT4, VPS52, SNRNP200, EIF4A2, PHF12, KDM1A, CSNK1G1, PSMC3IP, CXorf38, BLTP2, SLC39A13, MSH2, HEATR1, GLMN, NAV2, CDH2, MCCC2, LAMB3, MBD4, APBA2, SDCCAG8, APPBP2, NIPBL, ZDHHC12, FBXW11, SPEN, INO80B, KIF15, HSPA4, FGD6, TXNDC17, BCL2L1, PTPN1, WDR33, SUZ12, GLYR1, C1orf122, TENT4A, RUVBL2, CHUK, RIPK4, FSTL3, ITCH, INPPL1, CNTRL, E2F3, GTF2H4, KMT2C, CDC27, KIF18A, CEP57, PUF60, SMC6, TELO2, ZGRF1, RCCD1, BUB1B, PRRC2A, ATAD3B, DLGAP5, MCM2, TENM4, KDM5A, LIN7C, RAC3, RNF212, CDYL, GALNT2, CELSR1, PAXIP1, TBC1D3F, EME2, NCAPG2, COX17, PAEP, NCOA3, TAF1B, CENPM, LMNB2, CPLANE1, KRT6B, BOP1, PPFIA1, LSM4, RAD17, RAB18, GATAD2A, SPDL1, RASEF, GMNN, BET1L, CDK6, TMEM9, RECQL5, ANTXR1, HELLS, ZNF708, SMC4, PGAP6, IL1RAP, PLCG1, DOCK1, NFRKB, UTP20, PDCD6, ATAD3A, SMYD3, ZNF84, SUDS3, PARN, ERH, SKP2, TMEM68, SMC5, LCORL, CADM1, STK36, KIFC2, SMCR8, AHCY, TAF1D, LYPD1, WTIP, IQGAP1, KIF16B, MPV17L2, THRAP3, SUPT7L, PNN, TTC3, TTC13, ZNF202, RPL17, DDIT4, CEMIP, FANCL, PSMG3, NKTR, FA2H, CDCA8, MGAT4B, DDOST, CEP55, UGGT2, CYTH3, SRRM1, PHACTR4, ARL6IP6, WRAP73, ZNF512B, SPATS2, RUSC1, CHML, COL6A1, CHMP4B, SRPK1, MYO19, PPHLN1, RAB15, EXO1, IBSP, MMP11, NME2, DOHH, TK1, TP53BP2, SLC33A2, MYH10, NCAPH, MEN1, MYO6, MBTD1, GPATCH2, TASOR2, BICRA, PAICS, PARD3, SLC7A5, HS3ST1, KNL1, MPHOSPH9, TRIM37, PRKCZ, MICALL2, PLEK2, JMJD4, SATB2, STMN3, KIF18B, SLC30A6, INTS6, TMEFF2, GTF3C2, PEX14, RUVBL1, TIAL1, LRCH3, PSAT1, TRAF2, TMTC2, METTL3, SGO2, NAP1L4, ZMYM1, HMMR, BRIP1, UTY, ZNF182, UBE2G2, AFF1, C2CD3, ODF2, KHSRP, HYLS1, LRRC58, PNO1, KIZ, CEP295, SNRPA1, SHROOM3, ZDHHC9, MAGOHB, SFN, FGFR3, CPSF1, ADNP, DDX54, FOXP1, GPATCH2L, TBC1D3C, APP, ZWINT, RTTN, USP34, GLS, DIP2A, TRIT1, MAPK8IP1, MMP12, CAPRIN1, ZNF43, ZNF605, TBC1D3, IRGQ, SPG7, USP6NL, TRPV1, B4GALT3, GALNT1, GTPBP2, SUSD4, YAP1, DENR, RBM8A, CACTIN, DNM2, SPICE1, EIF4G3, SELENOH, ARHGAP32, ATN1, KMT5A, TMEM41B, AGBL5, SMC2, CTDSPL, TNRC18, RAE1, GJB2, CAPRIN2, GPHRA, RAP1GAP2, IL17RC, AMBRA1, FAM174B, KRT17, TAFA5, ZNF280D, CSE1L, RIC8A, SKA2, SPAG5, DYNLT2, LARP1, ERCC3, RYBP, ZRANB3, TMEM106C, NME4, ENTPD6, CUX1, TRRAP, GALNT14, MELK, HRAS, OTULIN, POC5, AAMP, DNA2, NGEF, POGK, POLE, ADNP2, REEP3, CAD, CACNG4, NEMP1, WDR55, RALGAPB, NCAPD3, CCDC14, GRIPAP1, GOLGA3, CHST3, UGGT1, LRP10, SDC1, CASP2, BTG3, COPG2, HJURP, SLC2A4RG, PROSER2, NSUN2, SMAD5, SLC35H1, VRK2, ATXN7L3, S1PR5, TSPAN1, KLHL17, APBB2, CLHC1, CCNB1, MED17, WIZ, NEK2, SEC61A1, GINS2, TRPC4AP, PIP5K1A, PITPNM1, SEC23IP, SLC6A8, TCF25, CBFB, EMC1, NEURL4, COPA, RANBP17, LRP8, PRPF40A, AKT2, PRR9, C10orf88, UBE2S, MEAK7, MCAM, PRPS1, RFC1, TTC9C, DARS2, LSG1, TRIP13, MIB1, AP2B1, HIRA, SRGAP1, B4GALT2, AGAP9, TMEM200B, MEX3D, PPM1G, ZNF567, NCKAP5L, DIS3L2, DDX52, WWTR1, SLF1, SPIRE1, EXOSC9, SCAMP3, DENND11, TARS1, RNASEH2A, SF3B1, LAMP5, CENPK, MYCL, CDK2AP2, SET, EIF2S3, TSPAN17, GPR37, ZNF326, RHBDF1, NUF2, NUP58, AGBL2, CAPN15, PRKDC, XYLT2, RRM1, BRCC3, ASPM, FOXF2, SAFB2, MND1, VDR, CMTR1, LUC7L2, SLC25A37, ZNF682, DPM2, SEMA4C, HNRNPUL2, DROSHA, DENND2B, ZNF71, EMSY, HNRNPR, CEP41, PRPF19, CPAP, SPAG9, CBX3, ING3, C1orf174, NCOR2, TBC1D24, ANAPC1, G6PC3, SOX12, SIKE1, DEPDC1, COCH, MEGF6, TOPBP1, CELF1, POLA2, PHF8, PEX5, LDLRAP1, C5orf34, DNAAF5, PRP4K, CTNND1, SMARCA1, UTP6, TIMELESS, AXIN1, ALG13, CEP128, NFKBIB, ATP11C, RAB35, FARSA, ZNF254, CENPF, PSPH, CHAF1A, PABPN1, MPHOSPH10, PRELID2, COQ8B, MYBL1, GLB1L2, NAT9, OGFOD2, MOV10, JRKL, DHRS13, SPIRE2, TUBGCP2, QSER1, SIPA1L3, SNTB1, ORAI2, LINGO1, TOP1, CYP26A1, FLNB, GPHRB, MCFD2, INTS13, ANKIB1, KNTC1, UPF3B, NDUFB1, HNRNPA0, RNF145, MTR, SFSWAP, RNF213, SPC25, PPIG, KIF3A, RIC1, NUP107, C5orf24, NCAPG, TPP2, KIF11, PURB, SPIN1, EZH2, TMEM200C, HIPK2, NUP155, ZNF12, UBA5, RSF1, STT3A, TTC17, KIFC1, TCAF1, FAM133B, MANEAL, RAD1, POLD1, SOX9, BMPR2, MARK4, FADD, EGFR, GREM1, NBN, LPGAT1, ARHGDIA, PTPN14, FBXL2, PPDPF, CD47, CHLSN, GPATCH4, SLC16A3, NME1-NME2, UBE2I, BRWD1, TRAF4, CDH11, ERGIC2, NCBP2, NUTF2, PPP6R3, IGHMBP2, KIF20B, DCTN5, PLK4, HSPD1, JPT1, PRSS3, RGS20, MTF2, RNF25, UHMK1, ACACA, UTP25, ARMC9, POC1A, PSIP1, NOL4L, SRPRA, NSMF, DPY19L4, CHD8, KIF14, ALYREF, CENPU, E2F7, SPC24, EXOSC3, ZNF280C, SREK1, ST3GAL4, CCT3, FIRRM, SMC3, ZNF75A, ZNF765, TMEM33, TFAM, ETV5, HES1, UBAP2L, FOXP4, SETD6, COL10A1, SMCHD1, PTK7, FKBP10, DDX47, CDCA3, TRIO, EIF2AK1, MRM2, MAP4K5, HGS, CCDC186, LMNB1, GFUS, SLC2A1, NFXL1, PIP4K2C, CNOT6, TMEM39A, NCLN, PSME3IP1, CBX4, TPRN, PLXNA3, SPSB2, CCAR1, CIAO1, PPME1, NOM1, CCNO, PCED1B, KCTD13, TMOD3, SIN3B, TRIM28, PDCD11, JAK1, KDM2A, DNAJC10, U2SURP, ENSA, SNRPF, GATA3, SETD5, SCAMP1, SPPL2B, UBN1, CACNB3, KIF2C, EDIL3, LEF1, TMEM259, C1orf226, USP40, RBM3, TMF1, EPB41L5, AGGF1, U2AF1, SMPD4, PKN2, CENPA, PHF14, KLHL7, MRGBP, DDB1, USP46, SYMPK, QKI, MARCHF5, MICAL2, LRRC37A3, HNRNPLL, INTS15, AGRN, DIABLO, FGD1, ANKRD36, SLC4A11, LARP4, TIA1, MCM4, BRCA1, TCF19, GOPC, CLASRP, SREK1IP1, SP140L, FGFR2, ATP11B, DNAI4, ELAVL1, ZNF598, EYA3, CAMSAP2, PPP1R14B, TM7SF3, CDK16, CEP152, PFDN6, H2AC18, GLG1, THOC2, KRAS, MTMR2, GINS1, CCT5, MEX3A, POLE2, CCNL2, PRPF4, AASDH, DSEL, DPY19L1, BIRC5, E2F5, NAA38, ZNF138, CFAP44, TCF3, DUSP14, F11R, VPS13B, HNRNPDL, FUBP1, SIGMAR1, ADORA3, PDIA2, FNIP1, NALCN, RSRC1, EPHB3, CARHSP1, ZDHHC21, NIPA2, KNOP1, IPO4, ITGB5, PTPRU, CDCA2, ITPR3, H3C10, BRD9, SMG5, ABHD17C, TAPBP, CNNM3, MSH6, MAP9, ZNF213, TLE3, MTMR1, CEP72, FAM131A, QTRT1, GTF3C4, VAV2, CHTOP, GSK3B, ZFAND3, UBR5, TOR1AIP2, SHB, LPCAT1, EIF2S2, NPM3, CCAR2, FBF1, DCUN1D4, ZMIZ2, DDX11, UPF1, PAQR7, SLC25A13, PLXNA2, ASXL1, MAP4K4, KLHL35, UHRF1, TTI1, TOMM34, SOX11, NPEPL1, BUB1, UBR4, LAMA1, SHCBP1, ZBTB35, PTBP1, VPS37A, TRIB3, CCZ1, FNDC3B, CEP95, SLC7A6, NUCLEOLIN, DDIAS, TNPO1, PIGQ, RAB5A, DMTF1, SIM2, ENO2, ACP1, TMEM161B, CDK7, ILF3, SUPT16H, DONSON, BOD1L1, MMP14, OSBPL8, TOP2A, LONP1, FIGNL1, ADAM15, ZNF627, GTSE1, SKA3, WNT9A, B3GAT3, MSL1, AURKB, SPRING1, RBM14, FOXK2, CABYR, RAI14, LUC7L3, MEF2A, SOX4, HEATR6, RLF, ZNF92, ZNF638, ZFP91, XRCC1, PAFAH1B3, FAM177A1, MDK, ADAM10, EFNA4, UNC5B, UBE2H, U2AF2, R3HDM1, DNAH14, ACTR2, ZNF655, RMI1, ZDHHC8, ENTREP3, ZFYVE27, ZNF281, DHX40, DCUN1D1, MCM7, NCS1, ACAP3, TPX2, EPRS1, BAX, LRPAP1, GALNT7, NUP210, HES4, CEP135, HMGXB3, ZC3H11A, PDRG1, HMGB2, RPL39L, BCL9L, DOT1L, AGAP4, CSNK1A1, ISOC2, FOLH1, CCNE2, SMARCA4, MCM6, HDGF, ETS1, GOLIM4, HACD3, ZNF37A, IFNAR2, TIPRL, UBA6, DUS4L, PCNX3, BORA, ANAPC7, DPP3, C3orf52, SON, GTF2I, ORC2, KLHL22, VEZT, CBX5, CDCA4, MKLN1, CSPG4, NSL1, CIT, RIBC2, PTPRA, SHANK2, KDM3A, INF2, ZNF449, ERF, SEPHS1, NUP205, HGSNAT, PLPP2, DLG3, MARCHF6, ZNF93, LDOC1, SH3BP5L, ATP13A2, ZNF606, NELFA, NMU, YIPF2, SRD5A3, FBXL18, COX20, CPOX, MIA3, CENPE, B3GALNT1, DLST, GET4, KIF20A, CILP2, HNRNPK, FOXF1, FCHSD2, SLC25A36, TMED9, TIGD7, SPTLC2, TFAP2C, PRDM2, ABI2, PGGHG, KIAA1549, CTSV, DCP2, ZMYM3, ESCO1, GANAB, HCFC1, ZNF367, KDM4A, METAP1, TCERG1, TPR, CBS, CYTH2, UBTF, OIP5, PHF20L1, MANEA, SIRAL2, BRCA2, RCN2, MDC1, CREBZF, SYNCRIP, RBM25, FAAP100, ZNF282, SPAG4, DTYMK, MSTO1, IMPA1, HIP1R, BROX, SLC39A7, ITGA2, SLC39A6, ZNF408, VASH1, XPO1, UBE2V2, TMEM63B, ARFIP2, ZNF146, HDIP1, EHD1, CHEK1, STAMBP, TRIM59, RAD21, MED1, ZBTB44, MBOAT7, SNRPB, CENPI, SRD5A1, CEP192, ZFR, CCNA2, RIMOC1, IFT81, H2AC11, RAN, SART3, RESF1, TUBG1, TCEAL3, PIK3R2, FBXO41, ORC6, PARPBP, SEC63, IGSF21, MAP3K2, USP45, TARDBP, ZNF260, CHAF1B, PIMREG, IFT57, ZFYVE9, SNX8, H2AC19, DCAF17, CCDC34, SACK1A, BPNT2, TRIM24, MGAT5, AURKA, GOLGA8A, CHPF, MBTPS2, SFXN1, KIF4A, RAI1, PDXK, ZNF557, TTLL12, PACSIN2, S100PBP, IWS1, FSAF1, IP6K2, PSPC1, EHBP1, NONO, EPPK1, ZNF678, RAB11B, ANKRD22, SMURF1, MCM3, ZNF519, FAM193A, ESPL1, FTSJ1, NFAT5, TOP3A, CD99L2, USP16, ECT2, CLCN3, H2BC9, SLC7A1, TFAP2A, TTK, EXOSC4, WIPF2, KIF22, IFT25, RPS6KB1, FIP1L1, OGT, NUCKS1, USP32, TLCD2, SMG8, NEMF, IQCB1, TOP6BL, TAP2, PALB2, F2RL1, SACK1D, PHC3, ZNF83, LAMC2, PUS7L, PRSS1, UTP23, STMN1, DHFR, PRSS2, PALS1, CIP2A, DHX9, DAZAP1, DEPDC1B, BGN, SAMD4B, ERI2, RASSF7, RBMX, MBD6, FEN1, FANCG, WDR4, INTS2, IFFO2, ZNF91, PCSK1N, ST6GALNAC5, EMC8, MIS18BP1, MTA3, GOSR2, CDKL2, WDR76, RANGAP1, PRMT1, SLC12A9, MDFIC, TMEM267, ATRX, SF3B4, ZBTB38, ERCC6L2, GTPBP4, MT-ND6, TTLL3, OSBPL9, AJUBA, MYEF2, SETD4, PABPC1L, MRPL19, COL11A1, TAF15, AGO2, RBBP6, TNS3, SEC14L1, SAFB, SSRP1, KIF23, NIF3L1, GNAS, CENPN, NFIA, TGFB2, NOLC1, EPHA4, PYGB, RAB5C, SALL4, CLSTN3, CDC5L, OXTR, FAM76B, ZNF738, CNTLN, FOXM1, TMEM160, IRAK1, NOL11, UBE2F, CNPY2, CDCA7, MYBL2, NUSAP1, NEK1, CENPH, DNMT1, LMBR1, FBXO9, LUC7L, IRX3, DNAJC9, PPP4R3A, KRIT1, LPAR2, SAPCD1, ANKRD28, IFT80, ST14, OTUB1, AP3D1, ITPRIPL2, GDI1, CABLES2, IQGAP3, MSMO1, PIGG, DDX46, KPNB1, MED16, FBXL19, UBE2C, CHD1L, CNIH4, RIF1, COQ4, RABEP1, TMPO, DHX37, GLIS2, GMCL1, WDHD1, ELAC2, ZMYM5, RPGRIP1L, RMI2, EME1, RFC5, ZNF416, ZWILCH, RBM12B, B3GNT5, CDC20, ELOB, DDX23, MSH5, USP42, MIS18A, SUN1, ETNK1, AP1S3, NME1, SEPTIN9, BLM, KRT15, ZNF184, FANCI, TRMT112, INHBA, N4BP2, APH1A, ZEB1, SMARCAD1, ASNS, USP48, PDAP1, SF3A2, LCLAT1, TSC22D1, NSD2, NAA40, TTLL5, MOB1B, RFWD3, FARP1, MAP1LC3A, TGS1, ARSB, KIF2A, POLG, GMPPB, MDM4, NECTIN2, ANKLE2, FANCF, KRR1, AGK, NAT14, ATAD2, G2E3, CHTF18, VPS54, PRKCI, DYNC2I2, RPAP3, FBRSL1, ZNF621, SPIN3, PDIA4, PPP4R2, NMT1, NUDT16L1, LIG1, HDAC8, SIX5, DLG5, RAD51AP1, RBBP4, LTB4R, RPS6KC1, WDR90, ZNF207, GALNT10, LSM14A, OPN3, ATAD5, CDC6, SPINT2, DSCC1, TMEM223, PRR12, MTG1, LRFN4, ICE1, CCZ1B, NTN1, NET1, FANCD2, BAIAP2L1, MGRN1, ZDHHC5, PLK1, SENP1, CCND1, FUS, CEP89, TMSB15A, BIRC2, SGPP2, CSTF3, RNF19A, MTPAP, RYK, HNRNPA2B1, NELFB, RDH10, ZNF107, SMARCE1, AHI1, WNT3, PAWR, CARS1, MORC2, CDK1, SEPTIN6, HNRNPU, TAOK1, CDCA5, SPAST, HAUS6, B4GALT5, GEN1, HGH1, RRBP1, PRR14, HNRNPH1, MAD2L1, SAR1A, POMT1, TMEM97, VMA21, SCARF2, ANP32A, PIDD1, CLEC2D, DCLRE1A, PFKP, PAK4, SORCS2, PLXNA1, RIMKLB, NFIC, NLK, ATP2C1, TCTN2, CCT2, RNF207, GPR39, ZNF185, RAD54B, DYNLT2B, NF1, TROAP, AP1S1, ABCC10, HAGHL, SLC34A2, SEMA4F, SIGLEC15, SAPCD2, MFN1, DTL, ISG20, TAF1, C12orf76, ZNF775, MCM10, PHF21A, SEC61A2, PDS5A, CEP78, MAZ, PSENEN, PHIP, HAUS5, SMARCA5, POFUT1, CKAP2L, RETREG3, ZNF428, ARHGEF4, RPS21, YTHDC2, NAXE, STIL, MET, CASK, G6PD, SUGP1, MIF, RBM15, ZNF117, ESRP2, ODR4, EPHB2, NPR3, CUL4B, KRT80, CEP76, SS18, VGLL4, ZNF696, KISS1R, PRRC2C, TRIM23, NUDT21, VPS26C
